Paper: PMC7592594
Source: Rummagene, which extracts columns of genes from supplementary tables. Genes are given as human symbols even where the study used another organism, and not in the table's order.

Column: CLT2-10-45-s001.xlsx-Sheet1-ensembl_gene_id
Caption: the staining intensity was semiquantitatively scored as 0–3 (0 = no, 1 = mild, **2**)  Additional file 2: Table S2. Integrated data from GWAS catalog on asthma, allergy/AR and CRS ‐associating SNPs, the corresponding proteins of which have evidence of human airway epithelial expression from manual literature search. The list of 170 asthma/AR –relevant coding gene names were identified based on GWAS search shown in Fig. 1. We detected that 145/170 genes have reported epithelial gene and/or protein expression based on systematic Human Protein Atlas (HPA) search. We detected that 86/170 genes have at least slight evidence of airway epithelial expression based on literature search, the citations are shown in the list. Abbreviations: Protein_Atlas_Lung_Expression(TPM02) = 0 = TPM less than 1; 1 = 1 < TPM < 100; 2 = TPM 100 or over, Protein_Atlas_Lung_Expression(TPM) = total TPM value, HPA BrProt exp epi = Bronchial epithelial protein expression of immunohistochemical staining figures of The Human Protein Atlas, HPA Br Prot exp = Bronchial protein expression of immunohistochemical staining figures of The Human Protein Atlas, HPA Nasoph Prot exp epi = Nasopharyngeal epithelial protein expression of immunohistochemical staining figures of The Human Protein Atlas, HPA Nasoph Prot exp = Nasopharyngeal protein expression of immunohistochemical staining figures of The Human Protein Atlas, HPA Nasoph GTEx (RPKM) = The Genotype‐Tissue Expression (GTEx) of Nasopharyngeal mucosa of The Human Protein Atlas, RPKM = Reads Per Kilobase of transcript, per Million mapped reads, HPA Bronch GTEx (RPKM) = The Genotype‐Tissue Expression (GTEx) of Bronchial mucosa of The Human Protein Atlas, GXA = Gene Expression Database, Literat_Resp_epith = Literature search result of Airway expression: 0 = no/not known; 1 = some evidence; 2 = evidence exists, Literat Ref (PMID) = PubMed ID for the Literature search result  Click here for additional data file
Genes (132): STAT6 ZNF614 IL13 DIAPH1 TCF7L2 SLC7A10 IL2RA MTRFR PTGES GSAP PBX2 IQGAP1 SLC68A1 IL33 BACH2 SUOX D2HGDH BTNL2 IL7R HLA-DRA ARID1B IL33R AP5B1 RUNX1 AQP2 TSLP ZNF841 NAB2 CD247 NFATC2 NDUFS2 IL6R OVOL1 SIK1 CLEC16A FLG TTC6 ABI3BP TNXB FOXO1 SLC30A8 ITPKB ADAD1 RERE FCER1G LPIN2 NRROS HLA-DQB1 CDK2 GAB1 RORC PMEL IKZF3 FCER1A CDK2AP1 RAB5B TSBP1 RUNX3 SH2B3 SLC15A2 ITPKA PDE4D HLA-DQA1 TUSC3 TNFAIP8 FBXL7 GSDMB PSORS1C1 GSDMA SIK2 SMAD3 ITGB8 ACKR1 IL18R1 ATXN2 RASA2 HLA-DPB1 WDR36 ZNF432 KYAT1 HDAC7 ZNF365 CDHR3 CHI3L1 TNFRSF11A TNFAIP3 ITPR3 PSMA6 RORA ORMDL3 NOTCH4 STAT5B CDSN OTULINL ATG5 RGS14 CRB1 PTPRK RAD51B JMJD1C PSAP CADM3 GPSM3 RTEL1 ATF6B LMAN2 KLF5 GLB1 JAK2 LPP IKZF4 NDFIP1 INPP5D PYHIN1 AGER PLCL1 HLA-B HLA-DPA1 PIGX IL2RB ZNF652 ATG16L1 ZPBP2 TLR1 JAZF1 PSMD3 MANBA IL1B RNF5 HPSE2 ZNF217 GC

Column: CLT2-10-45-s001.xlsx-Sheet1-associated_gene; CLT2-10-45-s001.xlsx-Sheet1-associated_gene_1
Genes (54): IL2RB HLA-DQA2 FBXL7 GATA2 NOTCH4 PSAP ZNF776 PYHIN1 HLA-A RAD50 TCF7L2 ABI3BP ACKR1 PDE4D ATXN2 PLCL1 CDK2 TLR1 SLC30A8 TUSC3 FLG TSBP1 IL33 GC IKZF2 PTGES CDHR3 PSMA6 ORMDL3 IL5RA CLEC16A REEP3 JMJD1C OVOL1 IL6R ATG5 TSLP PBX2 SMAD3 FCER1A NFATC2 WDR36 ZNF614 HLA-C HPSE2 LPIN2 PSORS1C1 GSDMA FERD3L GAB1 D2HGDH STAT6 CHI3L1 IKZF3

Column: CLT2-10-45-s001.xlsx-Sheet1-external_gene_name; CLT2-10-45-s001.xlsx-Sheet1-external_gene_name_1; CLT2-10-45-s002.xlsx-SNP_info_new-external_gene_name; CLT2-10-45-s002.xlsx-SNP_info_new-external_gene_name_1
Genes (134): FCER1A CDSN PTPRK GPSM3 RGS14 TSLP STAT6 IL7R NOTCH4 CDK2AP1 PLCL1 HLA-DQA1 PTGES D2HGDH KYAT1 AGER ABI3BP TTC6 CHI3L1 IQGAP1 IL18R1 SIK1 AP5B1 ZNF652 OTULINL FLG RASA2 ZNF614 ZPBP2 HPSE2 RUNX3 ORMDL3 ZNF841 ZNF432 GAB1 SH2B3 CD247 IL33 GSDMB ACKR1 ATXN2 ZNF365 BACH2 MANBA CRB1 FCER1G PDE4D ATF6B SLC7A10 TSBP1 IL2RB HLA-DPB1 PSMA6 SLC15A2 GSDMA STAT5B ATG16L1 TNFAIP8 KLF5 PRORP TUSC3 IL33R PSAP FOXO1 GSAP PMEL CDK2 GC CADM3 SLC30A8 TCF7L2 RORA TNXB IL2RA ITPR3 TNFAIP3 OVOL1 SIK2 CDHR3 PBX2 RAD51B HLA-DRA LPP BTNL2 NDFIP1 PYHIN1 HLA-B MTRFR JAK2 RORC JAZF1 NRROS GLB1 WDR36 MRPS21 IL13 NDUFS2 RERE ITPKB IL1B RTEL1 HDAC7 DIAPH1 PIGX CLEC16A ADAD1 ITPKA LMAN2 PSORS1C1 SUOX NAB2 RNF5 RAB5B INPP5D ARID1B ZNF217 TNFRSF11A SLC68A1 TLR1 IL6R HLA-DQB1 ATG5 SMAD3 NFATC2 IKZF3 ITGB8 AQP2 HLA-DPA1 JMJD1C FBXL7 IKZF4 LPIN2 RUNX1 PSMD3

Column: CLT2-10-45-s002.xlsx-SNP_info_new-ensembl_gene_id
Caption: The GWAS catalog containing **1**  Additional file 1: Table S1. The full Excel file (as a supple file) of the results of ours including also the SNPs with no relevant signs of airway epithelial expression, and the PMIDs. There are several rows and they are based on 1) associated transcript for particular gene 2) allele changes 3) Multiple GWAS‐studies that have shown the same loci. These explain the over 60 000 rows of the dataset. Abbreviations: N/A = not available, Protein_Atlas_Lung_Expression(TPM02) = 0 = TPM less than 1; 1 = 1 < TPM < 100; 2 = TPM 100 or over, Protein_Atlas_Lung_Expression(TPM) = total TPM value, HPA BrProt exp epi = Bronchial epithelial protein expression of immunohistochemical staining figures of The Human Protein Atlas, HPA Br Prot exp = Bronchial protein expression of immunohistochemical staining figures of The Human Protein Atlas, HPA Nasoph Prot exp epi = Nasopharyngeal epithelial protein expression of immunohistochemical staining figures of The Human Protein Atlas, HPA Nasoph Prot exp = Nasopharyngeal protein expression of immunohistochemical staining figures of The Human Protein Atlas, HPA Nasoph GTEx (RPKM) = The Genotype‐Tissue Expression (GTEx) of Nasopharyngeal mucosa of The Human Protein Atlas, RPKM = Reads Per Kilobase of transcript, per Million mapped reads, HPA Bronch GTEx (RPKM) = The Genotype‐Tissue Expression (GTEx) of Bronchial mucosa of The Human Protein Atlas, GXA = Gene Expression Database  Click here for additional data file
Genes (133): KLF5 OVOL1 SMAD3 SLC7A10 IKZF3 HLA-DRA TNXB PTGES CDHR3 TTC6 HPSE2 LPP ZNF614 IL2RA HLA-DQB1 RORA CLEC16A NDUFS2 PYHIN1 RTEL1 STAT5B OTULINL CHI3L1 AP5B1 PSORS1C1 ZNF365 IL1B MTRFR IL33 GSAP GLB1 GAB1 ZNF652 ITPKB LMAN2 ATG5 D2HGDH PLCL1 TNFAIP8 IL18R1 IKZF4 ZNF841 TNFAIP3 FLG JAK2 MANBA ITPKA CADM3 AQP2 RUNX3 PDE4D KYAT1 PIGX DIAPH1 IL6R RNF5 ORMDL3 PBX2 BACH2 IL2RB ACKR1 RUNX1 GSDMA GSDMB CD247 CDK2 HLA-DQA1 TUSC3 RORC NDFIP1 SIK2 JMJD1C SIK1 HLA-B TSLP PSMA6 TLR1 PMEL FCER1A ATF6B RERE ADAD1 JAZF1 ZNF432 SLC30A8 PTPRK IL33R CDK2AP1 NOTCH4 HLA-DPB1 ITPR3 SUOX ITGB8 RGS14 CDSN HLA-DPA1 ARID1B ATG16L1 SLC15A2 TNFRSF11A FOXO1 NFATC2 GC IQGAP1 LOC400499 ABI3BP RAB5B SH2B3 CRB1 SLC68A1 AGER INPP5D ZPBP2 PSAP PSMD3 TSBP1 HDAC7 TCF7L2 IL7R LPIN2 ZNF217 ATXN2 WDR36 FCER1G BTNL2 RASA2 NRROS STAT6 IL13 NAB2 GPSM3 RAD51B FBXL7

Column: CLT2-10-45-s002.xlsx-SNP_info_new-associated_gene
Genes (78): ABI3BP HLA-C CDHR3 FLG LRRC32 SH2B3 GSDMA TLR1 WDR36 IL5 OVOL1 AKR1E2 ZNF776 GATA2 BTNL2 ZNF614 HLA-DQA2 IL13 KLK11 ACKR1 CLEC16A PDE4D ORMDL3 IL18R1 PBX2 IKZF3 IL6R HLA-DQB1 PLCL1 ADAD1 HLA-DRA STAT6 TSBP1 IKZF2 FERD3L ID2 TSLP GC GATA3 GSDMB ZBTB10 IL2RB CHI3L1 FBXL7 DLG1 JMJD1C HLA-DQA1 PSMA6 HLA-A REEP3 IL2RA NFATC2 GAB1 LPIN2 PTGES SMAD3 IL33 HLA-G ATXN2 ZNF841 ATG5 TNXB HLA-DOA IKZF4 PYHIN1 SLC30A8 IL33R PSAP TCF7L2 HPSE2 IL5RA D2HGDH CDK2 TUSC3 NOTCH4 FCER1A RAD50 PSORS1C1
